Paper: PMC11730485
Source: Rummagene, which extracts columns of genes from supplementary tables. Genes are given as human symbols even where the study used another organism, and not in the table's order.

Column: 12943_2024_2209_MOESM3_ESM.docx-0-Target
Genes (29): CCR7, CD19, CD24, CD27, CD38, CD4, CD69, CD8A, CD96, CR2, CTLA4, CXCR5, CXCR6, ENTPD1, GNLY, GZMB, IL10, IL17A, IL2, IL6, ITGA1, ITGAE, KLRB1, NT5E, PTPRC, SDC1, SELPLG, TNF, VSIR

Column: 12943_2024_2209_MOESM3_ESM.docx-3-Target
Genes (26): CD19, CD36, CD38, CD4, CD69, CPT1A, CS, CXCL13, CXCR6, ENTPD1, G6PD, GAPDH, HK2, HNF1A, ICOS, IDH1, IL10, ITGAE, KLRB1, LDHA, NT5E, PTPRC, SELPLG, SLC2A1, VDAC1, VSIR
